Paper: PMC7500244
Gene lists read by software from the paper's tables and supplementary files (Rummagene). Names were converted to human gene symbols, whatever the organism studied; row order is not kept.

Column: Table_4.xlsx-Sheet1-Table_S4_Whether_or_not_of_those_core_genes_were_up-regulated_in_the_respective_human_stem_cells
Caption: those core genes were up-regulated in the respective human stem cells were shown in **Supplementary Table S4**  Whether or not of those core genes were up-regulated in the respective human stem cells  Click here for additional data file
Genes (20): AFDN BRCA1 CAMK1D CDCA5 CDKL5 CHEK1 CMSS1 DEPDC1B DSCC1 KBTBD8 MIS18BP1 PSMC3IP RAB6B RAD51AP1 RAD54B RFFL RPS6KA5 RPS6KA6 TLE4 TMEM170A

Column: Table_5.xlsx-ESC_518-Gene_Symbol
Caption: and so on. The relative expression foldchanges of those homologous genes were annotated in **Supplementary Table S5**  The relative expression foldchanges of those annotated homologous genes between mouse and human  Click here for additional data file
Genes (518): ABTB3 ACTR3B ACVR2B AFDN AK4 ALMS1 ALPL AP1M2 APOA2 APOE ARHGAP19 ARHGEF39 ARID3B ARL4A ASPM ATAD5 ATP1B2 ATP8A1 AURKA AURKB AXIN2 B3GNT5 B3GNT7 BARD1 BEND3 BEND4 BEND5 BEX1 BICDL1 BIRC5 BLM BORA BRCA1 BRCA2 BRIP1 BUB1 BUB1B C1orf210 CA2 CACYBP CADM1 CALCB CAMKV CARD10 CBLN1 CCDC160 CCDC77 CCDC88C CCNA2 CCNB1 CCNB2 CCNE1 CCNF CDC20 CDC25A CDC45 CDC6 CDC7 CDCA2 CDCA3 CDCA5 CDCA7 CDCA7L CDCA8 CDCP1 CDH1 CDK1 CDKL5 CDT1 CECR2 CELF5 CELSR1 CELSR3 CENPA CENPF CENPH CENPM CENPO CENPU CENPV CEP72 CEP78 CFAP298 CGN CHD7 CHEK1 CHEK2 CHTF18 CLDN6 CLDN7 CLSPN CMSS1 CNTNAP2 COA7 COBL COL18A1 CYFIP2 CYP2S1 CYYR1 DARS2 DBF4 DCP2 DCTPP1 DDX11 DDX25 DEPDC1B DHFR DHTKD1 DKC1 DLGAP5 DNA2 DNAJC9 DNMT3A DNMT3B DPPA2 DPPA4 DPPA5 DPYSL5 DSCC1 DSG2 DTL DUSP6 E2F8 ECT2 EGLN3 ELAVL2 ELOVL2 ELOVL6 EMB EOMES EPCAM EPHA2 EPPK1 ERCC6L ESCO2 ESPL1 ESRP1 ETV1 ETV4 EXO1 EXOSC2 EXOSC3 EXOSC5 EZH2 EZR F2RL1 FAM169A FAM241B FANCD2 FANCI FANCL FBRSL1 FBXO2 FBXO5 FGF19 FGF4 FGFR3 FIRRM FKBP4 FOXD3 FOXH1 FOXM1 FRAT2 FUT9 FXN FZD5 GATA4 GCA GCDH GDF3 GEMIN2 GEMIN5 GGCT GINS1 GLDC GLS2 GMNN GNA14 GPR160 GPR19 GRB7 GRHL2 GRHL3 GRK3 GRTP1 H2AX HASPIN HAUS1 HAUS6 HELLS HHEX HIC2 HMGA1 HMGB2 HMMR HOMER2 HOOK1 HS3ST1 HSPA14 HUNK ID1 IER2 IGF2BP1 IGFBP2 IGSF9 ILF2 INA ING5 INSM1 IQGAP2 ISYNA1 ITGA6 JADE3 JAM2 JARID2 KBTBD8 KCNK5 KDM2B KIF11 KIF18A KIF18B KIF20A KIF20B KIF23 KIF26A KIF2C KIF5C KIFC1 KNOP1 KNTC1 KRT18 KRT8 LARGE2 LBR LEF1 LEFTY1 LEFTY2 LIG1 LIN28A LLGL2 LMNB1 LMNB2 LPAR2 LRR1 LSR LYAR MAD2L1 MANEAL MAP2K6 MAP4K1 MAP7 MARVELD2 MCM10 MCM2 MCM3 MCM4 MCM5 MCM6 MCM7 MCM8 MCPH1 MDC1 MDK MDN1 MELK MGAT4A MIS18BP1 MND1 MOB3B MREG MSH2 MSH6 MTCL3 MTF2 MTFP1 MTFR2 MYB MYBL2 MYCN MYL7 MYO5C NAF1 NANOG NASP NCAPD2 NCAPG NEFL NEK2 NODAL NOL11 NOP2 NOP56 NOP58 NPTX2 NR5A2 NR6A1 NRTN NUDT1 NUDT11 NUDT15 NUFIP1 NUP107 NUP155 NUP160 NUP205 NUP210 NUP35 NUSAP1 ODC1 ORC1 ORC6 OTX2 PACSIN1 PALD1 PARP1 PASK PCYT1B PDCD2L PDE9A PDK1 PDSS1 PDZD2 PDZD4 PEG10 PFAS PGBD5 PHC1 PIF1 PIM2 PIPOX PLCG2 PLCH1 PLEKHA7 PLEKHH1 PLK1 PLS1 PNPLA3 POC1A POLA1 POLA2 POLD1 POLE POLE2 POLR1B POLR3G POU2F1 POU5F1 PPAT PPIH PPIL1 PPP1R1A PPP1R9A PRDM14 PRIM1 PRKCZ PROM1 PRSS8 PRTG PRXL2A PSIP1 PSPC1 PTCH1 PTPN4 RAB11FIP4 RAD51 RAD51AP1 RAD54B RAD54L RANBP17 RAPGEF5 RBM14 RBM38 RBM47 RBPMS2 RCC1 RCC2 RCL1 RCOR2 RDM1 RFC2 RFC3 RFC4 RHPN2 RIF1 RIMS2 RIMS3 RIPK4 RNASEH2A RNF138 RPA2 RPA3 RPS6KA1 RPS6KA6 RRM2 RRP12 RRP15 RRP1B RTN1 RTN4IP1 RUNDC3B RUVBL1 RYR1 SALL1 SALL3 SALL4 SAPCD2 SBK1 SEMA4D SERPINI1 SETD6 SFRP2 SH3BGRL2 SH3GL2 SH3GL3 SHISA2 SHROOM2 SINHCAF SIRT1 SKA1 SKA3 SLAIN1 SLC15A2 SLC16A1 SLC25A13 SLC25A15 SLC27A2 SLC29A2 SLC2A3 SLC35F2 SLC37A1 SLC39A10 SLC5A6 SLC6A15 SLC7A3 SORD SORL1 SOX1 SOX15 SOX17 SOX2 SPAG5 SPC24 SPINT2 SPOUT1 SPRY2 SPRY4 SUV39H2 TAF4B TAF5 TCOF1 TDRP TEAD4 TEDC2 TEK TERF1 TERT TESC TET1 TEX14 TEX15 TEX9 TFAM TFB1M TGIF2 TICRR TIMCC TIMELESS TIPIN TK1 TMEM108 TMEM125 TMEM170A TNNT1 TOP2A TRAIP TRIM13 TRIM24 TRIM28 TRIM71 TRIP13 TSPAN13 TSPAN33 TTF2 TTK TTYH1 TYRO3 UBE2C UBE2T UCP2 UGT8 UHRF1 UMPS UNG URB2 USP10 USP28 USP37 USP44 UTP15 WDHD1 WDR12 WDR74 WFDC2 WNK3 WWC1 XTBD1 YPEL1 ZCCHC3 ZFP42 ZIC3 ZIC5 ZNF296 ZNF423 ZNF48 ZNF518A ZSCAN10 ZSWIM5 ZWILCH

Column: Table_5.xlsx-NSC_527-Gene_Symbol
Genes (527): A2M ABAT ABCA3 ABCD2 ABHD3 ABI2 ABTB3 ACSBG1 ACVR2B ADAM22 ADAMTS3 ADCY2 ADCYAP1R1 AGO1 ALDH5A1 AMER2 AMPH AP1S2 APBA2 APCDD1 APLP1 APPL2 AQP4 ARAP2 ARHGAP19 ARHGEF26 ARMH4 ARNT2 ARRB2 ASCL1 ASF1A ASPM ASPNAT ASRGL1 ASTN1 ATP1A2 ATP1B2 ATP6V0E2 AUTS2 B3GAT1 B3GNT5 BACH2 BCAN BCL11A BCL11B BCL7A BEND5 BEX1 BLM BRINP3 BUB1B C11orf96 C1QL1 C2orf72 C3orf70 CA2 CACNG4 CACNG5 CADM1 CADM2 CALB2 CAMK1D CAMSAP1 CASK CASQ1 CCDC88C CCNB1 CCSAP CDC25C CDC6 CDC7 CDCA5 CDCA7 CDCA7L CDCA8 CDH4 CDIP1 CDK5R1 CDO1 CDT1 CELF5 CELSR1 CELSR2 CELSR3 CENPF CENPK CENPM CENPO CENPU CENPV CHD7 CHL1 CHN2 CKB CLSPN CLSTN1 CNTN1 CNTNAP2 CNTNAP4 COL22A1 COL9A3 COLGALT2 CPLX1 CRMP1 CSPG5 CTNND2 CXCR4 CYFIP2 CYRIA DCHS1 DCLK1 DCLK2 DCT DCX DDX25 DEPDC1B DHFR DLL1 DLL3 DLX1 DLX2 DLX5 DLX6 DNAJC9 DNER DPP10 DPP6 DPYSL4 DPYSL5 DRAXIN DSCAM DTL DUSP4 E2F2 E2F7 E2F8 ECRG4 EDNRB EFNB3 EFR3B ELAVL2 ELAVL3 ELAVL4 ELOVL2 EMID1 ENC1 ENHO ENKUR EPHA5 EPHB1 ETV1 EZH2 FABP7 FAM107A FAM13C FAM169A FAM181B FAM184A FAM221A FAXC FBXL16 FBXO5 FEN1 FEZ1 FEZF2 FGFBP3 FGFR3 FLRT3 FOXG1 FREM2 FRMD5 FRRS1L FUT9 FXYD6 FZD3 GAB1 GAD1 GAP43 GAS2L3 GATM GCA GDPD1 GINS1 GLDC GNAO1 GNG2 GNG3 GNG4 GPC2 GPD1 GPM6A GPM6B GPR19 GPR27 GPRC5B GRIA1 GRIA2 GRIA4 GRIK3 GRK3 GRM3 HES5 HES6 HEY1 HIP1 HJURP HOMER2 HOPX HUNK ID4 IGFBPL1 ILDR2 INA INSM1 IQGAP2 ITGB8 JAKMIP2 JAM2 KBTBD11 KCNA2 KCND3 KCNJ10 KCNK10 KCNQ2 KCNQ3 KIAA0408 KIF11 KIF1B KIF21A KIF26A KIF5C KLHL13 KLHL23 KNL1 KNTC1 LHFPL3 LHX2 LIG1 LMNB1 LMO1 LMO2 LNX1 LONRF2 LPL LRATD1 LRP4 LRP8 LRRC8B LRRN1 LRRN3 LRRTM2 LSAMP LY6H LYPD1 LYPD6 MANEAL MAP2 MAP3K1 MAPK10 MARCKSL1 MARK1 MCM10 MCM2 MCM5 MCM7 MDGA2 MEGF10 MEGF11 MELK MFNG MGAT4A MGAT5 MKI67 MLC1 MLLT11 MOB3B MPPED2 MSH2 MSI2 MTCL3 MTF2 MTSS1 MYCN MYEF2 MYO16 MYO5B MYT1 NCAN NCAPG2 NCAPH NDP NDRG2 NEDD4L NEFL NEIL3 NELL2 NEO1 NETO2 NEURL1B NEXMIF NFIA NFIB NKAIN4 NKX2-2 NLGN1 NNAT NOL4 NOTCH1 NOVA1 NPAS3 NPTX2 NR2E1 NRCAM NREP NRN1 NRSN1 NRXN1 NSG2 NTRK3 NUP210 NUSAP1 NXPH1 OLIG1 OLIG2 OMG PACRG PAG1 PAK3 PAQR8 PARP1 PBK PCDH10 PCDH17 PCDH20 PCDH8 PCDH9 PCDHB14 PCNA PCP4 PCSK1N PDE3B PDE9A PDZRN4 PELI1 PFN2 PGAP1 PGBD5 PGCKA1 PHC1 PHF21B PHYHIPL PIK3R3 PIPOX PKIA PLCH1 PLCXD3 PLEKHA7 PLEKHG1 PLEKHH1 PLS1 POU3F2 POU3F3 POU3F4 PPM1E PPM1L PPP1R9A PPP2R2B PRC1 PREX1 PRIM1 PRKCQ PRKX PROM1 PRRC2B PRXL2A PTPRE PTPRN2 PTPRO PTPRT PTPRZ1 PTTG1 PURG RAB6B RAD51AP1 RAD54B RAD54L RALGAPA2 RALYL RAP1GAP RAPGEF5 RBM20 REEP1 RFX3 RFX4 RGS17 RGS20 RIMKLA RND2 RNF157 RNF180 RNF182 RNF208 ROBO2 RORB RPRM RPS6KA5 RRM2 RSBN1 RTL6 RTN1 RUNDC3B SALL1 SALL2 SALL3 SAP30 SBK1 SCG3 SCN3A SCRG1 SCRN1 SEMA5B SEMA6D SESN3 SEZ6L SHC4 SHD SHISA9 SHROOM2 SLAIN1 SLC15A2 SLC1A3 SLC22A17 SLC24A3 SLC35F1 SLC39A12 SLC4A4 SLC6A1 SLCO1C1 SLCO5A1 SLITRK5 SNCAIP SNN SORBS2 SORCS1 SORL1 SORT1 SOX1 SOX11 SOX2 SOX6 SOX8 SOX9 SP4 SP8 SPAG5 SPARCL1 SPC25 SPHKAP SPON1 SPSB4 SRGAP3 ST6GAL2 ST6GALNAC5 ST8SIA1 ST8SIA2 ST8SIA4 STMN1 STMN3 STMN4 STOX2 SV2A SYNPR TAFA5 TAGLN3 TET1 TIAM2 TICRR TIMELESS TM7SF2 TMEM108 TMEM151B TMEM163 TMEM169 TMEM170A TMEM170B TMEM255A TMPO TNIK TOP2A TOX3 TRIL TRIM9 TRIP13 TSPAN13 TSPAN7 TTK TTYH1 TUBB2B TUBB3 UBE2QL1 UHRF1 UNC5D VANGL2 VAT1L VAV3 VPS37B VRK1 WDR17 WNK3 WWC1 YPEL1 ZBTB18 ZCCHC18 ZIC1 ZIC3 ZIK1 ZNF22 ZNF292 ZNF367 ZNF423 ZNF43 ZNF462 ZNF669 ZNF704 ZNF711 ZNRF3 ZSWIM5

Column: Table_5.xlsx-SSC_450-Gene_Symbol
Genes (447): ACTR3B ACVR2B ADAD1 ADAMTS20 ADNP2 AFDN AFG2A AHCTF1 AK4 ALMS1 ANKRD31 ANKRD6 ARG2 ARHGAP44 ARID3B ARL4A ASB9 ASPHD2 ASZ1 ATAD5 ATF7IP2 ATP1B2 ATP9A BARD1 BBIP1 BBS2 BCL6B BEND4 BEND5 BMP6 BMS1 BNC1 BRDT BRWD3 BTBD10 BUB1 BUB1B C2CD5 CADM1 CADPS2 CAPRIN2 CASP7 CBLN1 CBX2 CCDC112 CCDC117 CCDC158 CCDC172 CCDC181 CCDC77 CCDC88C CCNA2 CD274 CD83 CDC45 CDC5L CDC7 CDCA2 CDCA5 CDCA7L CDH1 CDKN2AIP CEBPZ CECR2 CENPA CENPE CENPO CENPU CENPV CEP192 CEP43 CEP72 CEP95 CFAP20DC CFTR CGN CHTF18 CITED1 CMSS1 COIL COQ7 COQ8A CPAP CRACDL CRISPLD1 CSE1L CSTF2 CXCR4 CYFIP2 CYP26B1 CYRIA DDX10 DDX25 DDX27 DDX3Y DDX4 DDX43 DENND2C DEPDC1B DGAT2 DGKD DGKE DHX35 DHX40 DICER1 DLEU7 DLK1 DMC1 DMRT1 DMRTB1 DMXL2 DNAH1 DNAJC2 DND1 DORIP1 DPEP3 DPPA2 DPPA4 DRC9 DTL DUSP6 DZANK1 EFHC2 EGR1 EGR2 EIF1AD ELAVL2 ELOVL2 ELP1 ENPP4 EOMES EPCAM ERG ESCO2 ESRP1 ETV5 EXO1 F11R FAM169A FAM184A FAM221A FAM241B FAM3B FANCD2 FANCI FBXO15 FBXO16 FGD6 FIRRM FOSB FOXO1 FREM2 FZD3 GATM GINS1 GKAP1 GLDC GMNN GPBP1 GPM6B GPSM2 GRK3 GTF2E1 GTPBP4 GTSF1 HACL1 HAT1 HELLS HENMT1 HERC2 HHIP HIC2 HOOK1 HSDL1 HSPA4L ID4 IL17RD ILF3 IPCEF1 IRF8 ITGA6 JADE3 JARID2 JMJD1C KANSL1 KBTBD11 KBTBD8 KDM2B KDM7A KIF18A KIF26A KIF27 KIF2C KIF5C KLF10 KLF11 KLHL15 KMT2C KNTC1 KRT12 LBR LCOR LPIN2 LRRC4 LYPD6 MACO1 MAEL MAGEB1 MAK MAP3K1 MAP3K5 MAP7 MAP7D2 MATCAP2 MB21D2 MCM10 MCM3 MCM8 MCM9 MDN1 METTL25 MGA MGAT4A MIOS MIS18A MIS18BP1 MLF1 MND1 MORC1 MPHOSPH8 MRC1 MTF2 MTMR3 MYB MYCN MYH3 MYH6 MYZAP N4BP2L1 NASP NCAPG NCAPH NEB NEFH NEFL NEK1 NEK2 NEK3 NELFCD NEURL1B NFE2L3 NLRP4 NPTX2 NR6A1 NRARP NRDE2 NUDT11 NUDT15 NUP153 OARD1 OCLN OFD1 OTUD4 OTULINL PACSIN1 PALD1 PARD6B PASK PDE7A PDZD2 PHC1 PHF13 PHF8 PHLPP2 PIAS2 PIK3R3 PIWIL1 PIWIL2 PIWIL4 PLCG2 PLCL2 PLEKHH1 PNLDC1 POGZ POLR1C POLR3G POU2F1 PPP1R26 PPP2R2C PRIM1 PRKCB PRKCZ PRPF3 PRR14L PRTG PRXL2A PSIP1 PSMA8 PSMC3IP PTCH1 PTPRO QTMAN RAB11FIP4 RABL3 RAD17 RAD51C RAD54B RAD9B RAE1 RANBP17 RBM11 RBM46 REEP1 RELN REPS2 RETREG2 RFC3 RGS2 RIMKLA RIMKLB RIPK4 RNF138 RNF144B RNF17 RNF180 RPGR RPS6KA1 RPS6KA6 RRAGD RTN1 RUNDC3B RYR1 SALL1 SCAPER SEMA4D SEMA6D SERPINI1 SFMBT1 SFMBT2 SGO1 SH3BGRL2 SH3GL2 SHE SHISA2 SHQ1 SIN3A SINHCAF SLAIN1 SLC16A10 SLC25A31 SLC26A7 SLC27A2 SLC35F2 SLC9B1 SMC1B SMC3 SOCS7 SOHLH1 SPATA1 SPICE1 SPINT2 STAG3 STARD9 STK31 STRBP SUGP2 SUSD4 SWT1 SYCE1 SYCE3 SYCP1 SYCP2 SYCP3 SYN2 SYNM SYT14 TACC3 TAF1C TAF4B TAF5 TAF7L TCF24 TCL1A TDRD5 TDRD7 TDRD9 TDRKH TDRP TEK TENT5C TEX101 TEX11 TEX14 TEX15 TEX9 TFCP2L1 THUMPD3 TIAM1 TIMELESS TKTL1 TKTL2 TLE4 TM2D3 TMEM108 TOP2A TOX3 TP53BP1 TPH1 TRIM71 TRIP13 TRMT6 TSPAN13 TSPAN33 TTK TUBGCP5 TYW3 UNG URB1 URB2 USP19 USP28 USP37 USP42 VAV2 WDHD1 WDR3 WDR37 WIPF3 WNK3 ZBTB10 ZBTB16 ZBTB43 ZDHHC23 ZFAND4 ZFP42 ZMYM5 ZNF23 ZNF318 ZNF385B ZNF473 ZNF512 ZNF518A ZNF597 ZNF711 ZNRF2 ZSWIM5 ZYG11A

Column: Table_5.xlsx-HSC_309-Gene_Symbol
Genes (309): ABLIM1 ABTB3 ACACB ACAP1 ACOT11 ACSM3 ACSS1 ADCY7 AKAP13 AMER1 ANGPT1 ANKRD10 ARAP2 ARG2 ARGLU1 ARHGAP15 ARHGAP25 ARHGAP30 ARHGAP45 ARHGAP9 ARHGDIB ARHGEF6 ARID4A ARRB1 ATP2A3 ATP8A1 B3GNT2 B4GALT4 BBIP1 BCL11A BCL6B BCR BEND4 BEND5 BRD3 BRWD3 BTK CALCRL CALHM6 CAMK1D CBFA2T3 CBX1 CCDC28B CCDC77 CCDC88C CD244 CD300A CD34 CD48 CD53 CD69 CD74 CD79B CD84 CDC14A CDK12 CEBPZ CFAP210 CFAP68 COPS7B COQ8A CORO1A CRISPLD1 CSF2RB CUL9 CXCR4 CYBB CYFIP2 CYTIP DAPP1 DEF6 DENND11 DIDO1 DNMT3A DOCK2 DOCK8 EP300 ERG ESAM ETS2 ETV6 FAM169A FAM184A FAM219B FAM76B FCER1G FEN1 FERMT3 FGD5 FLI1 FLT3 FOXA3 FOXO4 FOXP3 FURIN FUT4 GATA2 GATM GBP2 GBP4 GCA GCNT1 GCNT2 GFI1 GFI1B GIMAP6 GIMAP8 GMFG GNL2 GP1BA GPC2 GPM6B GPR132 GRK3 GSTM2 GUCY1A1 H2BC9 HCLS1 HEMGN HHEX HLA-DMA HLA-DMB HLA-DOA HLA-DQA1 HLA-DQB1 HLF HOOK1 HSD17B8 ICA1 ICAM2 IKZF1 IL16 IL27RA IL2RG INPP5D IQGAP2 IRAG2 IRAK3 ITFG2 ITGAL KCNAB2 KCNN4 KDM6B KHNYN KIT KLHL6 KMT2E LAIR1 LAPTM5 LBR LCP1 LCP2 LENG8 LMO2 LRATD2 LY75 LYL1 LYN MAN2A2 MAP4K1 MAP7 MAST4 MAZ MBOAT1 MCM9 MCTP2 MECOM MEF2C MFNG MGA MGAM MGAT4A MIS18BP1 MLLT3 MMRN1 MSI2 MYB MYCN MYCT1 MYO1G MYO5C N4BP2L1 NCF2 NCF4 NCKAP1L NFE2 NFE2L3 NKG7 NLRC3 NLRP3 OCLN ODF2 PABPC4L PAF1 PAIP2B PANX2 PAQR7 PAQR8 PARVG PDE7A PDK4 PDZD2 PEAR1 PET100 PHACTR1 PHF21A PHF8 PIK3CB PIK3CG PIK3R5 PIP4K2A PKD2L2 PKLR PLCG2 PLEK POU4F1 PPAT PREX1 PRKCB PRKCQ PROM1 PRXL2A PTGER4 PTK2B PTPN18 PTPN6 PTPRC RAB37 RAC2 RASAL3 RASSF5 RCSD1 RFFL RFX3 RHOH RNF144B RPIA RPS6KA1 RSAD2 RUNDC3B RUNX3 SASH3 SCAMP2 SCARF1 SDCCAG8 SELL SEMA4D SEPSECS SHANK3 SINHCAF SLA SLAIN1 SLC15A2 SLFN13 SMG7 SNX10 SORL1 SPNS3 SPTA1 ST8SIA4 STAP1 STAT5A STAT5B SUGP2 SYK SYT9 TACC3 TAF3 TAL1 TASL TBC1D10C TBXAS1 TEK TESPA1 TEX9 TFEC TGS1 THEMIS2 TIAM1 TIE1 TJP3 TLE3 TMEM101 TMEM273 TNFRSF1B TNFSF10 TRAF3IP3 TRIM14 TRIM56 TRIM65 TSPAN13 TSPAN33 TTC32 TYROBP UNC13D USP6NL VANGL2 VAV1 VAV3 VCPIP1 VNN1 WAS WDFY4 WDR76 YTHDF1 ZBTB7A ZIK1 ZNF22 ZNF43

Column: Table_5.xlsx-MSC_27-Gene_Symbol
Genes (27): ANGPT1 ANGPTL4 ANK3 CHST1 DLX1 DLX2 DOCK4 DUSP6 EPHA2 FGFR2 GPM6B KIF21A LMO7 NKAIN2 NRP2 PDK4 PDZD2 PPM1H PTGER4 RUNX3 SATB2 SLC24A3 SLC5A3 SORBS2 SYNM TM4SF1 TNFAIP3
